Paper: PMC5862935
Gene lists read by software from the paper's tables and supplementary files (Rummagene). Names were converted to human gene symbols, whatever the organism studied; row order is not kept.

Column: 792_2018_1016_MOESM1_ESM.docx-0-Protein
Caption: Supplementary material 1 (DOCX 480 kb)
Genes (15): RPS11 RPS13 RPS14 RPS15 RPS15A RPS16 RPS18 RPS2 RPS20 RPS23 RPS29 RPS3 RPS5 RPS9 RPSA

Column: 792_2018_1016_MOESM1_ESM.docx-1-Protein
Caption: Supplementary material 1 (DOCX 480 kb)
Genes (18): RPL10 RPL10A RPL11 RPL12 RPL13A RPL17 RPL23 RPL23A RPL26 RPL27A RPL3 RPL35 RPL4 RPL5 RPL7 RPL8 RPL9 RPLP0
